Paper: PMC13597289
Gene lists read by software from the paper's tables and supplementary files (Rummagene). Names were converted to human gene symbols, whatever the organism studied; row order is not kept.

Column: mmc1.docx-0-Gene_name
Genes (149): A2M, ABCG5, ABCG8, ACTB, ACTN1, ACVRL1, ADAMTS13, ANKRD26, ANO6, AP3B1, AP3D1, ARPC1B, BLOC1S3, BLOC1S6, BRAF, C3, CALR, CBL, CD36, CD46, CDC42, CFB, CFH, CFHR1, CFHR3, CFI, CHST14, COL1A1, COL3A1, COL5A1, COL5A2, CTLA4, CYCS, DGKE, DIAPH1, DNASE1, DTNBP1, ENG, EPHB2, ETV6, F10, F11, F12, F13A1, F13B, F2, F2RL3, F5, F7, F8, F9, FBN1, FCGR2A, FCGR2B, FCGR2C, FERMT3, FGA, FGB, FGG, FLI1, FLNA, GATA1, GATA2, GBA1, GDF2, GFI1B, GGCX, GNE, GP1BA, GP1BB, GP6, GP9, HABP2, HOXA11, HPS1, HPS3, HPS4, HPS5, HPS6, HRG, IKZF5, ITGA2, ITGA2B, ITGB3, JAK2, KDSR, KLKB1, KNG1, KRAS, LMAN1, LYST, LZTR1, MASTL, MCFD2, MECOM, MLPH, MPL, MTHFR, MYH9, MYO5A, NBEA, NBEAL2, NRAS, ORAI1, P2RY12, PIGA, PLA2G4A, PLA2G7, PLAT, PLAU, PLG, PRKACG, PROC, PROS1, PROZ, PTPN11, PTPN22, PTPRJ, RAB27A, RAF1, RASGRP2, RBM8A, RIT1, RUNX1, SERPINC1, SERPINF2, SH2B3, SLFN14, SOS1, SOS2, SRC, STIM1, STXBP2, TALDO1, TBX1, TBXA2R, TBXAS1, THBD, THPO, TNXB, TPM4, TREX1, TUBB1, VIPAS39, VKORC1, VPS33B, VWF, WAS, WIPF1
